Gene lists read by software from the paper's tables and supplementary files (Rummagene). Names were converted to human gene symbols, whatever the organism studied; row order is not kept.

Genes (5): COLGALT1 CALU CD37 DDX3X EIF3A
Column: 41598_2025_10275_MOESM8_ESM.docx-0-Ensemble_ID; 41598_2025_10275_MOESM8_ESM.docx-0-Symbol_ID; 41598_2025_10275_MOESM11_ESM.docx-0-Gene

Paper: PMC12254279
